Paper: PMC3020935
Source: Rummagene, which extracts columns of genes from supplementary tables. Genes are given as human symbols even where the study used another organism, and not in the table's order.

Column: pgen.1001273.s012.xls-A_Network_Gene_Scores-Unnamed_2
Caption: disease risk. We describe the results in detail here for RA and CD; see **Table S2**  CD and RA candidate genes proposed through permutation. This file provides the candidate gene scores for all CD and RA genes involved in the networks (A), a comparison of prioritized genes to those of GRAIL and genes with coding SNPs for Crohn's disease (B), and a full comparison of GRAIL p-values for all 4 significantly connected traits (C).(0.13 MB XLS)  Click here for additional data file
Genes (376): CDK6 AP3D1 MLXIPL BLK DYM TUBG1 PGAP3 CETP H3C2 H2BC9 NCOA5 INHBE CPNE2 IHH MPV17 DAG1 GPSM3 ANKS1A DCTN4 PTPRC H4C4 FCGR1A HHIP IRF1 EMSY FBXW2 SORT1 DCLRE1B MOS CDK5R2 PNPT1 TCAP APEH FKBPL LIN28B VARS1 LPAR2 IL2RA ARHGAP9 RBM22 LIPC DNAJB2 HLA-DQA2 STAT4 TSFM BMP2 ABHD1 GNA12 IL23R ATP23 STK16 HMGCR TRAF1 INHBC CACNA1S NCAN AMT AMOTL2 TBX2 HIPK1 KIF21B ZFAND2B DNMT3L ENOX1 TRAIP APOC1 IL3 CEP192 ATG9A DNM3 NDUFA13 RASA2 ERBB2 WDR6 CD2 CAD CPSF2 TOMM40 RNF135 AVIL TRIP11 PLEKHJ1 PEX1 SPPL2B TULP1 CTLA4 AFF3 ZNF462 H2BC21 PEX13 IP6K1 CELSR2 FANCC CDK12 STAT5B CREM DCTN3 RPL19 APOB H4C5 ABCE1 DGKE CD244 BLTP1 RAB14 TAF11 GLI1 IL15RA GATAD1 GSN GATA4 INSL6 GPX1 CSF2 RAG1 RELB CD28 IL2RB NOTCH4 PSMC3IP PEX2 MTMR11 RSPH3 TNFSF8 EFEMP1 C2 SF3A2 CUL2 ORMDL3 PSMD5 IKZF3 GTF3C2 NEUROD2 PFKFB3 DCTN2 PTPN2 H2AC7 GATAD2A LAMB2 ACAN MST1 LY9 ZNF335 H4C3 MSH5 SOCS2 NFS1 IL2 IKZF1 PIP4K2C STAT3 GPN1 H4C8 GMIP USP1 SIGMAR1 H2BC26 MVK TEAD3 RAD50 RSBN1 SLC22A5 MST1R GDF5 OTUD4 BCAS3 MED1 CTPS1 VPS45 HES5 LCORL H2AC6 RAPH1 OTUD7B OAZ1 LPL ATXN3 NOD2 H2AC21 HMGA2 PRDM1 CD40 IL12RB2 H1-2 PTPN22 CLIC1 FKBP6 IL12B SPDEF SCMH1 SNRPC BSN PPT2 SV2A CTDSP2 HMGA1 ABCA1 AGPAT1 TBL2 TRAF6 NDUFB1 THAP12 IMPDH2 RETREG2 H3C13 ZNF365 CELSR3 PSMD3 FANCE H2BC3 ATG5 ATP6V0A1 ERGIC3 H2AC4 OLFML3 JAK2 GMPPB NF1 SMAD7 PRKAR2A ENTPD7 LDLR TSSK6 C5 SMARCA4 TSEN15 APOE RPS20 P4HA2 PHF20 AIRE H1-6 PSMG2 NKD1 EHMT2 SNX17 RBM39 CAMKV QRICH1 TMPRSS6 CDK4 MMP9 H1-3 ADAP2 STARD3 LSM2 SEH1L TRIM25 PEX10 FCRL3 STAT5A GOT1 CABLES1 HLA-DRB1 ATG16L1 REL PBX2 CEP63 EIF2B4 ILRUN FZD9 LIPG H2AC20 STAT1 TNFRSF14 TBX4 GRB7 H2AC18 BUD23 R3HDM2 DNAJC30 ANKZF1 ANAPC10 NECTIN2 DEF6 IL5 H1-4 PPM1G DOCK7 PPARD PRKCQ AMH SUPT7L KIF5A DTX3 FCGR3A NUDT3 USP4 SF3B4 BMP6 H3C8 TUBA4B MMEL1 PSRC1 IFT172 STAC2 HLA-DQA1 MAGI3 INAVA SLC22A4 GRM4 SUGP1 CACNB1 CEP250 MKNK2 PFKL SCAND1 UBE3B PPP1R1B CEP76 HLA-DQB1 TNXB METTL1 RPL10A E2F3 EIF6 RBM48 PCSK9 CARD11 CSF3 ARIH2 H3C7 HLA-DRB5 RHOA SLC12A3 FCGR2A H4C15 H2AC8 COLGALT2 ITLN1 CAVIN1 SNX20 ATP13A1 HSPA6 NCAPG BTBD2 SLC2A13 AP4B1 ZNF101 SACK1C CYLD FBLN5 H2BC5 CD5L SPIRE1 PLAG1 DDIT3 CRADD NEU1 RAG2 H4C14 AGER TNFAIP3 IP6K2 IL21 POC5 H3C6 NDUFAF3 FBXL20 BAZ1B OS9 ERVW-1 ZNF76 RBM17 H4C6 PTCH1 CD48 KY HERPUD1 AGAP2 NSUN5 KCTD10 CCNY MLX UQCC1 BAG6

Column: pgen.1001273.s012.xls-B_Crohn_s_Comparisons-GRAIL
Genes (10): STAT3 NOD2 IL12B PTPN22 JAK2 IKZF1 IL23R IRGM MST1 ICOSLG

Column: pgen.1001273.s012.xls-B_Crohn_s_Comparisons-nsSNP
Genes (8): ATG16L1 INAVA MLX LACC1 MUC19 IL23R SLC22A4 PTPN22

Column: pgen.1001273.s012.xls-C_Comparison_to_GRAIL-Rheumatoid_Arthritis
Genes (62): REL AFF3 TRAF6 CD28 STAT4 IL2RA RAB14 PRKCQ PFKFB3 DTX3 HSPA6 NCOA5 RAG2 RAG1 PTPN22 MAGI3 MMEL1 TNFRSF14 RSPH3 GSN ARHGAP9 PIP4K2C METTL1 CD2 DCLRE1B HLA-DRB5 HES5 HLA-DQB1 CD40 CD244 HLA-DQA1 FCGR3A IL2RB C5 CDK4 OS9 CTDSP2 TNFAIP3 STAT1 HLA-DRB1 FCGR2A PTPRC ATG5 AVIL CD5L CTLA4 DDIT3 TSFM GLI1 PRDM1 RSBN1 LY9 KIF5A FCRL3 BLTP1 BLK IL2 TRAF1 ATP23 RBM17 DCTN2 IL21

Column: pgen.1001273.s012.xls-C_Comparison_to_GRAIL-Crohn_s_Disease
Genes (63): TNFSF8 NEUROD2 MED1 SNX20 IKZF1 RSBN1 CUL2 APEH CYLD IL3 IL12B INSL6 IKZF3 GRB7 PPP1R1B PRKAR2A CAVIN1 DCLRE1B CACNA1S STAT3 GPX1 ARIH2 RHOA CSF2 P4HA2 EMSY SLC22A5 ATG16L1 MAGI3 TCAP MST1 ERBB2 NOD2 USP4 AMT PTPN22 PTPN2 IRF1 CCNY LAMB2 TRAIP PGAP3 SLC22A4 STARD3 WDR6 CREM JAK2 STAC2 ZNF365 PRDM1 IL23R ORMDL3 AP4B1 CDK12 BSN SLC2A13 DAG1 QRICH1 KIF21B IMPDH2 GMPPB INAVA FBXL20

Column: pgen.1001273.s012.xls-C_Comparison_to_GRAIL-Blood_Lipid_Levels
Genes (38): USP1 UBE3B TSSK6 KCTD10 GMIP LPL SNX17 EIF2B4 MVK HMGCR CETP LDLR ZNF101 ATP13A1 BAZ1B NDUFA13 POC5 TBL2 MPV17 PPM1G APOB GATAD2A LIPC MLXIPL IFT172 SUGP1 GTF3C2 FZD9 NCAN NECTIN2 ABCA1 PSRC1 LIPG APOE CAD DOCK7 CELSR2 APOC1

Column: pgen.1001273.s012.xls-C_Comparison_to_GRAIL-Height
Genes (89): GDF5 SCMH1 H4C5 H3C7 PPARD SF3B4 LIN28B BAG6 H1-4 VARS1 SOCS2 H3C6 CTPS1 H4C4 SV2A MSH5 RBM39 H2BC5 TEAD3 GATAD1 PEX2 KY AP3D1 EHMT2 H2AC21 MTMR11 DYM ANKS1A CEP63 H2AC20 GNA12 TRIP11 SF3A2 PLAG1 TBX2 RASA2 RETREG2 DEF6 ATXN3 ANAPC10 LSM2 BCAS3 UQCC1 H1-3 H4C6 BMP2 H2AC8 CABLES1 NEU1 PLEKHJ1 CLIC1 ACAN ZNF462 FANCE AMH SCAND1 LCORL FBLN5 HMGA1 ILRUN ERGIC3 COLGALT2 HMGA2 NCAPG OTUD4 BMP6 H2AC7 RPL10A CDK6 HHIP RNF135 H4C15 PPT2 DGKE PTCH1 H2BC9 ZNF76 IHH H2BC21 PHF20 CEP250 NFS1 DNM3 PEX1 EFEMP1 TAF11 OTUD7B ABCE1 SNRPC
